Paper: PMC9329562
Source: Rummagene, which extracts columns of genes from supplementary tables. Genes are given as human symbols even where the study used another organism, and not in the table's order.

Column: fpsyt-13-911770.nxml--Gene_name
Caption: 12 ASD risk genes of zebrafish, which have been described as detailed in the **Table 2**  Mutations in 12 ASD risk genes of zebrafish created by SFARIARID1BCHD8FMR1MECP2PTENCNTNAP2DYRK1AGRIN2BNRXN1SCN2ASHANK3SYNGAP1
Genes (12): SCN2A DYRK1A SYNGAP1 NRXN1 ARID1B SHANK3 MECP2 FMR1 GRIN2B CHD8 PTEN CNTNAP2
